Paper: PMC9034254
Source: Rummagene, which extracts columns of genes from supplementary tables. Genes are given as human symbols even where the study used another organism, and not in the table's order.

Column: 12884_2022_4612_MOESM1_ESM.docx-0-Knowledge
Caption: The questionnaire takes about **1**  Additional file 1. The full English language version of the questionnaire
Genes (7): KRT4, KRT9, KRT1, KRT10, KRT7, KRT5, KRT3
